Paper: PMC6603367
Gene lists read by software from the paper's tables and supplementary files (Rummagene). Names were converted to human gene symbols, whatever the organism studied; row order is not kept.

Column: jcav10p3267s2.xlsx-Table_S1-Table_S1_DEGs_identified_by_the_DESeq_and_edgeR_package; jcav10p3267s2.xlsx-Table_S1-Unnamed_8
Caption: Supplementary tables  Click here for additional data file
Genes (931): SIGLEC7, CDCA8, IGF2BP2, FATE1, BANF2, TERT, TRIM54, EPS8L3, DYNLT5, MAGEA12, ANKFN1, SLC7A11, NTMT2, SLC2A5, NAA11, ADRA1A, NEB, SSUH2, MSX1, PLEKHG4, TRAIP, NPY1R, ITLN1, CSPG4, C1QL1, MCOLN3, IL1RAP, GABRD, CA12, DIO2, ITPKA, HOXA11, CLEC4M, CALN1, C5orf46, H2AC11, FAM111B, PKMYT1, TRIM31, PRC1, ACSM3, BHLHA9, CENPM, LIN28B, COL2A1, ZFP36, CLEC1B, TMC5, MT2A, C12orf56, SPINK5, CARD18, GAD1, EEF1A2, PPP1R14D, SLITRK3, EGR2, LYPD8, TM4SF20, FANCD2, SSTR5, B4GALNT4, CCDC28B, SLC22A1, SAA2-SAA4, SPARCL1, PROK2, SLC45A4, CETP, RBMY1E, CCNF, NMB, C1QL4, PRAME, CDH24, SLC7A10, SULT1C3, FPR2, ISL2, KIF4A, LGI1, CCNO, OTX1, FAM133A, AQP10, ALDH3A1, MSC, RHBG, NUDT10, PRAC2, TOP2A, VIPR1, FBN3, CDC25A, HJURP, FAM180A, LY6H, CDKN3, PRND, KIF18A, EPCIP, DIPK2B, HOXA10, NCAPG, PI15, C9, BRSK2, RETREG1, FBXO43, IQGAP3, SP8, SSX3, KRTAP19-5, CYP4A11, CCDC170, GABRR3, MAGEA11, ST8SIA6, SIX2, HOXC13, TRIM17, COL15A1, DKK1, ISX, COL25A1, ASPM, TSLP, CPLX2, TRIM50, LGI3, PAGE2, DLGAP5, FER1L6, IL17D, PAEP, WDR76, SIX4, OLFML2A, PIF1, KIF20A, TACC3, MT3, KIF15, OSR2, RGSL1, RDM1, CXCR1, RIPOR3, RTKN2, ARHGAP11A, AMHR2, HSD17B13, CNDP1, CDCA2, REG3A, THBS4, CEMIP, FCN2, FLNC, COL22A1, SERPINE1, SCGN, IGDCC3, H2AC25, MDGA1, TINAG, VASH2, EHD3, NTF3, AADAT, MARCO, SHCBP1, GABRA3, C14orf180, PLXDC1, UBD, NTM, FCN3, IL1RAPL2, GPR158, CAMK2N2, HS6ST2, MND1, MDK, DEPDC1B, APOF, STRA6, TBX4, SULT4A1, TTK, BCO2, DACH2, LEF1, SOCS2, SLC22A10, MUC13, PODXL2, FDCSP, IGF2BP3, RIBC2, CACNA1I, CENPW, MAG, RND3, KIF18B, LRAT, ADM2, NDST3, HIGD1B, CDH16, HMMR, ARFGEF3, DEPDC1, PCK1, MAGEB2, PLCH2, TSPY2, EPHB2, LDLRAD1, CCDC187, UROC1, EN2, NKD1, SP5, E2F2, E2F7, GNAO1, DCAF8L1, HHIP, UGT1A10, MRO, APLP1, BPIFB4, ANLN, BMP7, SOCS3, TICRR, GABRE, DLX5, EYA1, MRAP2, RTBDN, COL6A6, DCAF8L2, GTSE1, PNCK, MELK, PACSIN1, MMP9, MAGEB16, ANKRD65, EPHA10, MPZ, CELSR3, SCGB1D2, ODAM, NXPH4, FBXW10, LCAT, BAIAP2L2, TRIM16, ZNF883, CCNB2, TFDP3, EPHA2, PVALB, CSMD1, ACAN, SGO1, DBH, SEPTIN14, CSMD2, PHEX, MAD2L1, LCN2, PITX1, CRYBG2, SLC30A3, STAB2, SPATA31D1, C5orf58, VCX, FAM178B, TGM3, TEDC2, ARHGEF39, CYP19A1, NUSAP1, SSX1, MT1E, RET, SLC9A3, FAP, B4GALNT1, FOSB, ORC6, SYT9, SPP1, GAST, HTR1D, DUSP9, ZNF300, HOXD10, MAPK12, GDF2, DACH1, HOXD9, PRRX1, EGR1, FOXS1, UBE2T, AVPR1A, CPNE7, INMT, SPINK1, LIFR, SMPX, PIMREG, KIF2C, OTOG, CLTRN, IGFALS, CENPI, CXCL14, CDC20, GAL3ST1, MAGEA6, MYO1A, WNK4, MAGEA8, TTC36, LKAAEAR1, NNMT, GMNN, RHBDL3, NAV3, CDC45, HAGHL, TEX11, RD3L, PTK7, KBTBD11, PRAMEF27, COX4I2, ASPG, EGF, CSPG5, SLC17A8, WDHD1, ZNF716, CRIP3, CXCR2, MAGEC2, ZNF695, BPIFA2, TMEM178B, ETV4, GPM6A, HAO2, SLC22A11, FSTL4, GSDMC, BICDL1, DIAPH3, STIL, CEP55, ZWINT, KIF11, CNNM1, PGC, S100A12, POU2AF3, CENPE, RRM2, MAGEB1, TDRD5, G6PD, WDR62, CCNE2, DRC10, FOXJ1, CCL23, SLC6A2, ALX3, MCM10, PITPNM3, SEZ6L2, PZP, PTTG1, IGF2BP1, NOTCH3, CABYR, S100P, IL33R, CCNB1, CD34, AP1M2, CTHRC1, FBXL16, CHAF1B, HGF, CCNE1, CLVS2, SLC22A31, EZH2, UPK3A, AOC1, TRIP13, ADRA2C, USH1C, CPA6, ACSL4, NQO1, CENPA, RPS6KL1, BUB1B, RNF157, PEG10, BPIFB2, ANGPTL6, RASD2, SLC44A5, HCN2, CAP2, SMR3A, CDCA7, CSAG1, BMP5, SLC5A11, EME1, ACTL8, REG1A, EVPL, SLC6A15, SCX, DCN, ANO2, SRRM3, PCLAF, CD109, PCDHA1, SMC1B, MAGEB6, CEACAM20, AKR1B15, MNS1, KCNC1, CT83, MUC15, COCH, PTGFR, BIRC5, TECRL, SCGB3A1, MFSD2A, OR8G5, OIP5, GAGE2A, CPEB3, C7, GJC1, GNAL, COL24A1, C12orf75, SAGE1, TK1, HRCT1, RAD51AP1, BMPER, PYCR1, ZIC2, CR1, SP6, GPR35, HBB, CTNNA2, RCAN1, PAQR4, KIF19, C21orf58, CLEC4G, RECQL4, HOXC9, TEX19, CERS1, LYZ, HOXC10, PRR11, TLX1, EBF1, ASIC1, GRIN2B, MT1F, GJA10, COMP, KIFC1, MSH5, SLC4A11, DYDC2, CKAP2L, KCNN2, UGT2B11, EMX1, CYP26A1, EGR3, PTP4A3, CYP17A1, DMKN, IGSF1, REEP2, THY1, ALPK3, GNG4, SKA3, FAM3B, PLK4, COX7B2, B3GALT1, OIT3, ANKRD55, SOHLH2, LYVE1, NOTUM, PLK1, LRRN3, SAPCD2, VSIG10L, CWH43, SIGLEC11, CDCA3, TNFRSF4, KCNE5, ASPHD1, XRCC2, GRPR, MSI1, SPHK1, TSPAN5, STMND1, CYP4A22, FMO1, BCAS1, AFP, LILRA5, SPC25, PAGE5, ACP4, ID1, HMX2, FRRS1L, CDC7, GLDN, CIP2A, MAPT, CDC6, SLC6A8, TPPP2, NR4A1, CHRM2, ZNF560, GABBR2, CYP2C8, IGSF3, CENPL, MESP2, PCSK2, ACTN2, ANKS1B, EDIL3, POPDC3, UCHL1, PHLDA1, ASF1B, KDM8, CTNND2, RFPL1, PTGES, CBX2, ADGRE1, SPC24, NUF2, HOXD4, LHX3, MEP1A, EGFL6, SULT1C2, CDKN2C, TMEM150B, TUBA3C, ZNF99, SPATC1L, CYP1A2, NR0B1, OR56A3, GLP1R, DNASE1L3, SYT10, SLC25A47, PRAMEF9, NPFFR2, MAGEB17, MTFR2, NT5DC2, LRRC55, PPP2R2C, C19orf81, EFNA3, TESC, KLK2, TPBGL, OTOP3, F2RL3, HOXD8, PLPP2, SFRP1, PNMA3, GLUL, AURKB, MYCN, MDFI, SLC4A3, TPTE, GINS1, E2F1, DKK4, NR4A3, MAGEC1, EVX1, HOXC6, AURKA, SOAT2, KRTAP20-4, DGKK, PAGE4, ORC1, TP73, CYP2C19, RPL10L, COXFA4L2, SRARP, MCM2, CDCA5, DUOX1, CDKN2A, LRRC1, SAA2, TIMD4, LGR5, CD5L, PDZRN4, SH3GL3, NXF3, IGDCC4, OPN4, DDX53, PLAC8, APLN, RANBP3L, EXO1, GNAZ, CRIPTO, HOXA13, CYP39A1, RAD51, B4GALNT2, NRCAM, ERFE, TNFRSF19, ISM2, MAPK8IP2, MYBL2, KRTAP5-5, DIRAS1, NETO2, CDH22, PTH2R, KISS1R, RACGAP1, LHFPL4, RASGRF1, GRIN2A, SLC38A8, ZIC5, ERCC6L, SIX1, GHRHR, BCAN, BRINP3, CSF3, NDC80, GTSF1, STMN1, PITX2, TPX2, INAVA, GCNT3, PTH1R, GABRQ, HMGA2, CCNA2, SLITRK6, CT55, SSX5, FOS, EBF2, C20orf204, GABRG2, SKA1, COL9A1, ARID3A, PRR36, KIF14, IL1RN, MOGAT2, CACNG4, FOXN4, RBM24, SACK1D, LYPD1, SEPTIN3, RAB3B, RLN3, MT1HL1, NANOS1, NEK2, CNTNAP4, CTAG2, DNAJC6, DSCC1, CDT1, TRIM71, MAGEA1, FAM163B, FLVCR1, FGF23, GPRIN1, MYO18B, ADAMTS16, CENPU, GIP, DTL, TESMIN, TMC7, TUBB4A, UBE2C, GPRC6A, GAREM2, STK39, SPOCK1, MYEF2, SLC6A11, TROAP, RNF17, NKX2-2, CDH12, CT45A10, CYP2B6, DRGX, LPA, CD24, MNX1, MT1H, MKI67, CENPF, ADH4, SFN, TNNC1, ZIC4, BEX2, OBSCN, HAMP, TMEM163, FOXM1, CA4, PLEKHG4B, RFPL4B, SLC6A9, LINGO1, SPMIP9, ECT2, COLEC10, RNFT2, HELLS, SFRP4, INS-IGF2, SLC26A6, ILDR2, CLDN19, RASL12, GPC3, STC2, MKRN3, TBX20, ALX1, SLC22A12, PARPBP, CSN2, FGF12, POLQ, GHR, MT1M, SPSB4, STRIP2, GPSM1, TTC39A, PCDHB2, SLCO1C1, CBY2, TGIF2LX, TMEM26, MT1X, NOX4, GAGE1, UNC13A, TLDC2, ADAMTS13, TMEM145, FOXD2, FANCI, PBK, CENPK, NCAPH, ADGRG7, LRRC19, KCNK9, GUCY2C, BLM, TCF19, TRAM1L1, MYOM2, CDC25C, TEX26, HOXD1, PLVAP, RDH8, GLYATL1, TCIM, CLSPN, FSTL5, ADRA2B, CDH9, CACNB4, COXFA4L3, CSRNP1, PRAMEF4, FERMT1, MCF2L2, SLCO6A1, CLEC2L, P2RY12, ZNF735, PDZK1IP1, PPP4R3C, BUB1, KIF23, MAFA, UHRF1, CDK1, PTGS2, HHIPL2, CTNNA3, CFP, AKR1B10, EPPK1, E2F8, SCUBE1, ACKR5, DIRAS3, IRX3, SEMA5B, ESR1, RAD54L, FITM1, RBP7, DQX1, OLFML2B, ST6GAL2, SYT3, TLCD3B, CEL, EPHB1, MTNR1B, MAGEA3, MIOX, LAMA3, CXCL12, GYS2, HOXA3, BTNL8, FREM2, DLX2, ECM1, DLX6, GNGT1, ESM1, AQP8, ELFN2, TMPRSS15, GLP2R, TMEM132A, CDH13, TRIM45, CPXM1, NALF2, MXD3, HOXB13, SMIM31, DCAF4L2, CKB, LUZP4, RHOXF2, FIBCD1, MT1G, HMGCLL1, DLK1, KCNU1, SGO2, NEIL3, MMP11, CRHBP, CCBE1, FUT2, XAGE5, NKX3-2, FABP6, NAT2, EML6, DYNC1I1, BMP10, ROBO1, ZNF385D
